Paper: PMC4016892
Source: Rummagene, which extracts columns of genes from supplementary tables. Genes are given as human symbols even where the study used another organism, and not in the table's order.

Column: MI2014-861435.pdf-1-Gene
Genes (7): GAPDH, IL10, IL4, IL6, TBK1, TNFRSF1A, TNFRSF1B
